Paper: PMC12886824
Source: Rummagene, which extracts columns of genes from supplementary tables. Genes are given as human symbols even where the study used another organism, and not in the table's order.

Column: 41467_2025_68209_MOESM4_ESM.xlsx-Figure_4-f
Genes (37): APC, AXIN2, BAMBI, DAB2, DLX5, DST, FGFR2, FOLR1, FZD10, FZD4, GPRC5B, GRK5, ID1, ITGA3, KANK1, LGR5, MYC, NDP, NFATC4, NLE1, PLCG2, PTPRU, RACK1, RPS27A, RSPO4, SERPINF1, SHISA4, SHISA9, STRN, SULF2, TLE3, TLE4, TMEM181, TMEM237, TRPM4, WNT3, WWTR1
